Paper: PMC3931559
Gene lists read by software from the paper's tables and supplementary files (Rummagene). Names were converted to human gene symbols, whatever the organism studied; row order is not kept.

Column: 243.nxml--Protein
Caption: (Loh et al. 2006) and for which there is some evidence of nucleolar localization (**Table 1**)  Evidence for nucleolar localization of pluripotency factors in mESCsOCT4SOX2NANOGKLF4STAT3SMAD1c-MYCn-MYCZFXE2F1ESRRBTCFCP2L1P300BRG1
Genes (10): KLF4 ZFX ESRRB POU5F1 STAT3 E2F1 SOX2 NANOG SMAD1 SMARCA4
